Paper: PMC3325268
Source: Rummagene, which extracts columns of genes from supplementary tables. Genes are given as human symbols even where the study used another organism, and not in the table's order.

Column: pone.0034561.pdf-2-Symbol
Genes (21): AICDA AKT2 ALOX5 BMP6 C1S CDK6 DAG1 ELF3 ESR2 IFNL3 IL10 IL17RE ITGAL MAF MSN MUC5B NR6A1 SOCS1 TBC1D10A TICAM2 TRAF4

Column: pone.0034561.pdf-3-Symbol
Genes (14): CADM1 CCL3 CD40LG CD68 CD93 CXCL1 HLA-DMB ICAM1 IL18 LGALS3 PDCD5 SOCS6 TNFAIP2 TNFRSF10B

Column: pone.0034561.pdf-4-Symbol
Genes (44): ARHGAP1 ARHGEF2 BATF3 BCORL1 C8B CD109 CD28 CD4 CD59 CD70 CD86 CD93 CFH CHD1 CHIT1 CNR2 CXCL11 DEFA1 DEFB119 EPHB1 F2R FASTK FCAR FGFR1 GPR183 HLA-DMB HLA-DOA IL1R2 IL33R IRAK3 LBP MAPK10 MAST2 NFATC3 NLRP4 NLRX1 SEMA7A SMAD6 SOCS1 TICAM2 TIMP3 TLR8 TRB WDR36
